Paper: PMC8222166
Gene lists read by software from the paper's tables and supplementary files (Rummagene). Names were converted to human gene symbols, whatever the organism studied; row order is not kept.

Column: v1.xml-Table_1-Gene
Genes (8): CHRNA3, CHRNA5, CHRNB4, CYP2A6, CYP2A7, CYP2B6, HYKK, IREB2
